Source: Rummagene, which extracts columns of genes from supplementary tables. Genes are given as human symbols even where the study used another organism, and not in the table's order.

Genes (17): AKT1, BRAF, CDH1, CTNNB1, EGFR, FGFR3, FLT3, HNF1A, KIT, KRAS, MAP2K1, MET, PTEN, RB1, STK11, TP53, TSC2
Column: cancers-15-02072.nxml--Gene
Caption: CDH1, FGFR3. All the mutations and related variant allele frequencies (VAF) are summarized in **Table 2**  List of all the pathogenetic mutations foundKRASEGFRTP53METCTNNB1FGFR3BRAFSTK11TSC2FLT3AKT1HNF1APTENRB1CDH1MAP2K1KIT

Paper: PMC10093256
